Source: Rummagene, which extracts columns of genes from supplementary tables. Genes are given as human symbols even where the study used another organism, and not in the table's order.

Genes (18): SUCLG1, TBC1D24, TCOF1, TECTA, TFAP2A, TIMM8A, TJP2, TMC1, TMIE, TMPRSS3, TPRN, TRIOBP, TSPEAR, TYR, USH1C, USH1G, USH2A, WFS1
Column: MGG3-12-e2361-s004.docx-0-SUCLA2

Paper: PMC10863356
